Paper: PMC8121003
Gene lists read by software from the paper's tables and supplementary files (Rummagene). Names were converted to human gene symbols, whatever the organism studied; row order is not kept.

Column: Table_2.xlsx-Combined_Model-Unnamed_0; Table_3.xlsx-Combined_Model-Unnamed_0
Caption: n = 5 and TP53 (TMB-L: n = 80, TMB-H: n = 55) ( **Supplementary Table 1**)  Gene and combined model for predicting TMB in NSCLC  Click here for additional data file
Genes (10): RB1, STK11, NF1, TERT, FAT3, EPHA3, TP53, LRRK2, APC, PTPRD

Column: Table_2.xlsx-Gene_Model-Unnamed_0; Table_3.xlsx-Gene_Model-Unnamed_0
Caption: n = 5 and TP53 (TMB-L: n = 80, TMB-H: n = 55) ( **Supplementary Table 1**)  Gene and combined model for predicting TMB in NSCLC  Click here for additional data file
Genes (14): RB1, HSP90AA1, TP53, FAT3, TERT, NF1, EPHA3, PIK3CA, PTPRD, EGFR, NFE2L2, APC, LRRK2, KEAP1

Column: Table_1.docx-0-Gene
Caption: n = 5 and TP53 (TMB-L: n = 80, TMB-H: n = 55) ( **Supplementary Table 1**)  Correlation between TMB and high frequently mutated genes  Click here for additional data file
Genes (26): LRRK2, PTPRD, KEAP1, ARID1A, EPHA3, BRAF, SETD2, MAP2K1, PIK3CA, MED12, FAT3, NAV3, KMT2D, RB1, GRIN2A, EGFR, KRAS, STK11, HSP90AA1, ERBB2, TSHZ3, TP53, NF1, NFE2L2, APC, TERT
